Paper: PMC4436866
Gene lists read by software from the paper's tables and supplementary files (Rummagene). Names were converted to human gene symbols, whatever the organism studied; row order is not kept.

Column: 12859_2015_Article_573.nxml--Unnamed_0
Caption: Therefore, we complement it with the analysis of AUC for 5**3**  Comparison of optimal motifs for TFs common to MatBase, Transfac and the union of public databasesTF nameATF3Ap2alphaAp2gammaBHLHE40CTCFCfosCjunCmycE2F1E2F4E2F6EBFELF1ETS1Egr1FOSL1FOSL2FOXA1FOXA2GabpGata1Gata2HNF4AHNF4GIRF4JunbJundMEF2AMEF2CMaxNFKBNR4A1NanogNfe2Nrf1NrsfPOU2F2POU5F1PU1Pax5Pbx3RXRASP1SP2SrfTcf12Tr4USF1Yy1ZBTB33ZBTB7AZEB1Znf263
Genes (28): ATF3, HNF4G, ZEB1, ZBTB7A, SP1, POU2F2, MEF2A, SP2, ELF1, E2F6, CTCF, MEF2C, BHLHE40, NR4A1, ETS1, FOSL2, RXRA, E2F1, POU5F1, USF1, EBF1, E2F4, FOXA2, FOXA1, IRF4, ZBTB33, HNF4A, FOSL1

Column: 12859_2015_573_MOESM3_ESM.xls-funcgen_v_71_ensembl_entrez-funcgen_tf_name
Genes (49): SETDB1, BCLAF1, HDAC8, BCL3, ZEB1, TAF1, THAP1, RXRA, ATF3, MEF2C, FOXA2, CTCF, EP300, SP1, TAF7, EBF1, MEF2A, ETS1, E2F4, POU5F1, ZZZ3, ZNF274, BCL11A, BATF, POU2F2, SMARCC1, FOSL2, ZBTB7A, HDAC2, CTCFL, E2F6, SIX5, E2F1, IRF4, HEY1, NR4A1, XRCC4, FOXA1, BHLHE40, ELF1, ZBTB33, FOSL1, SMARCC2, SP2, HNF4A, POLR3A, GTF2B, USF1, HNF4G

Column: 12859_2015_573_MOESM3_ESM.xls-funcgen_v_71_ensembl_entrez-ensembl
Genes (84): BHLHE40, HEY1, THAP1, REST, TAF1, SMARCC1, HDAC8, GTF2B, XRCC4, GABPA, SIX5, ATF3, POU2F2, JUNB, TAF7, E2F6, ZZZ3, FOSL1, NFE2, ZBTB7A, SMARCA4, MAX, RAD21, NR4A1, CTCFL, BATF, GATA2, IRF4, SIN3A, GTF3C2, SP2, PBX3, RXRA, TFAP2A, HDAC2, SIRT6, BDP1, E2F1, GATA1, BCL11A, EBF1, BCL3, SMARCC2, TCF12, TFAP2C, NR2C2, ELF1, ZBTB33, SP1, HNF4A, POLR3A, JUN, YY1, SETDB1, BCLAF1, NELFE, FOXA1, EP300, ETS1, POU5F1, NANOG, USF1, HNF4G, ZNF274, FOSL2, MEF2A, PAX5, SRF, FOS, ZEB1, E2F4, BRF2, ZNF263, NRF1, SMARCB1, SPI1, EGR1, JUND, FOXA2, CTCF, NFKB1, MYC, MEF2C, BRF1

Column: 12859_2015_573_MOESM3_ESM.xls-Hocomoco_v_9-symbol
Genes (404): MYOG, IRF4, HOXB1, ZNF148, GATA1, TLX1, FOXC2, NR1I3, ATF4, BHLHE40, ZBTB4, VDR, ONECUT1, ARID5B, PPARG, SP4, NKX2-5, MYB, KLF15, OVOL1, HOXA13, USF2, SPZ1, JUNB, PITX2, RXRG, CUX1, FOXA1, CREM, FEV, EGR3, MITF, TAL1, FOXQ1, E2F2, HES1, ZIC1, STAT2, NR2F6, ENO1, RUNX2, ZNF423, FOXD3, SREBF2, TWIST1, SMAD3, NEUROD1, MAFK, ZFHX3, CEBPG, RUNX1, TFAP2C, PDX1, ELF1, PAX5, E2F5, SPI1, E2F3, GATA2, BMAL1, NR1H4, NFIC, NHLH1, GFI1, TBX5, SOX17, HINFP, LHX3, HOXC8, PLAG1, ZNF333, FOXF1, GABPA, MAFA, ETV5, MYF6, NRF1, PPARA, TEAD3, TBX2, EGR4, E2F4, POU4F2, GCM1, NFATC3, HIVEP2, ISL1, FOXD1, HLTF, FOXP2, IRF2, MAZ, AR, HOXD13, PROP1, BCL6, MTF1, ETV4, SOX2, MECP2, HOXD9, NR6A1, OTX2, ARNT2, ALX1, HOXB8, GATA3, SP1, CBFB, HIF1A, BHLHE41, REST, POU5F1, STAT5A, GABPB1, SOX4, ATF6, NFATC2, MBD2, FOXC1, GLI1, HBP1, TFDP1, TBP, ELK1, PBX1, ZNF219, TFEB, NFIX, IRF3, MAFG, HOXA9, TEF, HOXA7, CDX2, KLF4, HSF1, BACH1, POU3F2, TCF3, HOXA5, BATF, RXRA, ONECUT2, ZFX, FOSL2, THRB, NR2C1, EHF, GABPB2, FOXF2, NFKB1, RARG, VSX2, SMAD4, TGIF1, MEIS1, TEAD4, CEBPD, SNAI1, IRF1, RELA, PLAGL1, GFI1B, ZNF350, HIC1, NFYB, RBPJ, NKX2-2, RARA, SREBF1, LEF1, TBX3, POU1F1, TFAP2B, DBP, PBX2, BARX2, MEF2D, NFE2, REL, NR4A2, MYCN, JUND, NR5A2, E4F1, HIVEP1, ESRRG, STAT3, AHR, HMGA1, MAFB, PAX2, IRF5, MZF1, HOXB6, EPAS1, USF1, HSF2, RFX1, TFE3, NOBOX, NR2F1, SRF, HOXD10, ESRRB, STAT5B, NR3C1, MAX, IRF9, NFIB, ZEB1, KLF3, PAX8, FLI1, CRX, RORA, NKX3-2, ZNF143, HMGA2, FOXI1, HOXA10, ELF5, HNF1B, EBF1, PBX3, FOSL1, KLF8, SMAD2, NFE2L1, IKZF1, RELB, CDX1, ETS1, FOS, FOXP3, FOXJ2, ESR2, FOSB, FOXA3, ZNF384, ZBTB6, XBP1, CEBPA, FOXA2, YBX1, MAF, FOXJ3, MYBL2, HAND1, TCF7L2, HOXD4, ZIC3, NFIA, EGR1, SOX18, TBXT, SOX9, KLF1, GATA5, NFE2L2, INSM1, TP73, SOX13, SP2, RXRB, TEAD1, ARNT, GLIS3, SPIB, DLX2, PAX6, NR1I2, NR4A3, NR4A1, NKX3-1, CREB1, SNAI2, EGR2, MYOD1, HEY2, HLF, CEBPZ, HNF4G, ELK3, CEBPE, THRA, PURA, FOXO4, E2F1, NANOG, STAT6, JUN, HNF4A, RFX3, NR0B1, POU3F1, DLX3, GATA4, OTX1, TFAP4, CXXC1, GATA6, ESRRA, FOXO3, ERG, PTF1A, AIRE, ELF3, ATF1, PKNOX1, E2F7, MEF2C, TCF4, FUBP1, IRF8, STAT1, NFYC, HOXB7, ESR1, NR2F2, NFATC4, NR5A1, KLF6, STAT4, PPARD, ATF3, ZNF589, POU6F1, GLI2, TCF7, TP53, BRCA1, PRDM1, SOX10, YY1, NR3C2, RORC, SMAD1, LHX2, CTCF, NFIL3, NFYA, NKX2-8, PRRX2, ARID3A, MEIS2, TP63, FOXO1, SMARCC1, MSX2, MLXIPL, E2F6, SOX5, ZIC2, SRY, NR1D1, ETS2, MECOM, HOXC6, RREB1, TCF12, TFAP2D, ATF5, RUNX3, NR1H2, NKX2-1, ELF2, TFAP2A, NFATC1, ZBTB33, ATF2, NFKB2, CEBPB, ZBTB7A, NR2E3, WT1, PRRX1, MEF2A, POU2F1, IRF7, MYC, CDC5L, EOMES, UBP1, RFX2, NR2C2, BPTF, HESX1, ZBTB7B, ELK4, RARB, SOX15, POU2F2, HNF1A, HOXA1, DDIT3, GLI3, PGR, ETV7, NFAT5, TFCP2, SP3, FOXM1

Column: 12859_2015_573_MOESM3_ESM.xls-HT-Selex_2013-selex_symbol
Genes (378): SMAD3, THRB, TCF7L1, HOXC12, FOXO3, LEF1, HES5, SP1, ZIC3, ZIC1, TCF4, KLF16, ZNF282, DBP, E2F2, SPI1, THRA, IRF9, LHX6, ARX, VAX2, ONECUT1, POU1F1, SPIC, TP63, NFAT5, PHOX2A, NFIX, E2F1, NFIA, POU3F3, GSC, IRX2, ELK3, MAFK, NKX6-1, BHLHE23, RFX3, MYF6, ETV1, EMX1, TFE3, ISL2, IRF4, HOXB3, ERG, PAX3, DLX2, HOXA1, UNCX, TGIF1, NKX3-1, NFKB1, PAX6, MYBL2, TFEC, ONECUT3, TEAD4, SOX8, HNF1A, PDX1, POU2F2, NFIL3, NKX6-2, E2F7, OTX2, HOXB2, SOX9, CDX1, CREB3L1, HNF4A, ESR1, ZBTB7B, MESP1, SCRT1, ZNF524, HOXA2, ELK1, FOXO1, LHX2, TEAD3, MEF2A, E2F4, ESX1, FOXG1, PAX4, DLX4, HOXD8, SHOX, ZNF784, HOXC13, MEIS1, ZNF232, LMX1A, LBX2, PRDM4, ETV6, TGIF2, CLOCK, POU5F1B, TFAP2A, IRF7, TFEB, SOX10, NR2F1, HSF2, FLI1, TEAD1, NHLH1, IRF3, HMX1, RXRB, TGIF2LX, RORA, RHOXF1, PROX1, DPRX, BARX1, EGR2, VSX2, MLXIPL, GLIS3, SP8, RFX4, MAX, DMBX1, MEOX2, EBF1, HMX3, MAFF, CUX1, BMAL1, ONECUT2, HESX1, KLF14, FOXD2, OLIG2, BATF3, SOX7, GSX2, NFKB2, MLX, HOXC11, RARG, RARA, FOXD3, CUX2, NFATC1, JDP2, CREB3, FOXL1, SOX18, EVX1, ZKSCAN3, LMX1B, ZNF75A, SOX2, GATA3, ISX, VSX1, TBX20, TBX19, NR2F6, ETV4, ETS1, EMX2, SOX4, HOXD11, HSFY2, ZBED1, YY2, TEF, EOMES, CEBPE, NEUROD2, EGR3, PAX7, POU4F1, ALX3, MEIS2, TBR1, DUXA, SOX14, TBX5, TBX21, MTF1, ERF, ZSCAN16, EN1, NEUROG2, RFX5, FOXC2, RAX, BHLHA15, PAX2, RARB, ESRRB, ZNF740, FOXB1, GMEB2, ZNF713, ZBTB7A, MEIS3, POU2F1, POU2F3, HOXA13, HOXD12, IRF8, HEY1, POU3F2, SP3, OTX1, ESRRG, MEF2B, RUNX3, CPEB1, CEBPB, GSX1, FOXK1, HES7, USF1, SHOX2, DLX3, SOX15, PAX9, TBXT, ZNF143, ZSCAN4, ELK4, GRHL1, ALX4, IRF5, POU3F1, ZBTB18, TFAP2B, GABPA, PRRX2, DLX6, RFX2, SREBF2, RXRA, SPIB, SCRT2, TFAP2C, NR2E1, ESRRA, GLIS2, MEOX1, DRGX, NFIB, EGR1, CDX2, MAFG, FOXI1, VDR, BHLHE40, E2F3, CTCF, OLIG1, NOTO, PHOX2B, OLIG3, SPDEF, RXRG, ATF7, SP4, RUNX2, MYBL1, VENTX, CEBPG, HOMEZ, FOXJ2, MSC, TBX2, MSX2, SOX21, ELF1, GBX1, HNF1B, TCF3, HMX2, HOXC10, NRL, HLF, GBX2, PKNOX1, CENPB, EVX2, PAX1, SRY, LHX9, GLI2, BCL6B, BHLHE22, FOXO6, ELF4, HSF1, GCM1, EN2, BHLHE41, DLX1, POU6F2, ETV3, PRRX1, VAX1, GATA5, DLX5, HOXD13, ELF3, ATF4, XBP1, ZNF410, MIXL1, ID4, PITX3, PRDM1, HMBOX1, ELF5, NR3C1, HOXB13, ETV2, GCM2, NKX3-2, TBX15, FEV, NRF1, TBX1, NKX2-8, CEBPD, TBX4, FOXO4, ZBTB7C, AR, YY1, ETV5, NKX2-3, BSX, FOXC1, PITX1, BARHL2, POU3F4, GSC2, SRF, E2F8, MGA, NR4A2, ZBTB49, HIC2, ZIC4, NFE2, TFAP4, PKNOX2, TFCP2, MSX1, PAX5, IRX5, HSF4, HEY2, KLF13, POU4F3, HOXB5, PROP1, MNT, POU4F2, FOXP3, RAX2, MEF2D, EGR4, NR3C2, HOXA10, EHF, FOXJ3, GLIS1, FIGLA, NR2C2, MNX1, SNAI2, GATA4

Column: 12859_2015_573_MOESM3_ESM.xls-HT-Selex_2013-to_upper
Genes (402): NR2F1, FLI1, EMX2, HOXD12, RARB, MEOX1, HIC2, E2F3, HOXB13, MSC, GRHL1, DMBX1, PRDM4, PAX7, NFE2, CENPB, RARA, HMX2, GBX1, IRF9, PHOX2B, POU4F1, E2F1, HOXD13, LHX6, E2F8, FOXK1, TBX20, POU6F2, EN1, CUX2, RUNX3, TCF4, YY1, TP63, SREBF1, FOXD3, NKX2-3, NFKB2, MEOX2, MAFG, MEIS1, RAX, HOXB2, TFAP4, MIXL1, SHOX2, VENTX, IRX3, HIC1, NFIL3, SRY, SOX11, SOX4, FOXC1, NFKB1, TBR1, PAX3, TP73, GLIS3, ZIC3, LHX2, MSX2, LMX1A, LBX2, TCF21, HOMEZ, PRRX2, VSX1, RUNX2, TBX1, PAX4, ESRRB, SRF, EN2, MNX1, HSFY2, DPRX, IRF8, SP4, TEAD4, PDX1, NFIX, ELF5, PAX9, LMX1B, ALX4, TGIF2LX, ONECUT3, ESR1, ONECUT2, DLX2, ZNF282, MYBL1, NOTO, NRF1, MYBL2, VDR, MNT, HOXA11, BATF3, HESX1, TCF7L1, ZBTB7A, ALX1, IRF7, HOXA13, ZBTB7B, GLI2, ZSCAN4, TCF3, NEUROD2, HOXA1, E2F2, EHF, THRA, SREBF2, ESX1, MLX, SNAI2, SHOX, FOXI1, HNF1A, SOX10, ETV5, POU1F1, FOXC2, NKX2-8, ELF1, RARG, NFATC1, POU2F1, MEF2B, OLIG1, ZIC1, TFAP2C, NFIA, ELK1, MAFB, HNF1B, ETV2, CREB3, RAX2, ETV3, PKNOX2, GATA3, BARX1, NKX6-1, DLX4, CEBPG, NR4A2, POU5F1B, KLF16, MEF2D, GATA5, NFIB, ZNF75A, ZIC4, AR, ZNF232, LEF1, ESRRA, SOX1, SOX7, TFEC, MTF1, POU3F3, TGIF2, SCRT2, BHLHE22, PHOX2A, ZNF143, MYF6, TFE3, DLX3, HOXD9, PAX2, HOXB5, E2F4, ZBTB7C, PAX5, HOXC12, TEF, GSC, HOXD8, MAX, TFAP2A, ZBTB49, NR2F6, EVX2, HES7, SP8, HEY2, HOXC13, PRDM1, GABPA, SOX17, FOXB1, TBX19, CUX1, CREB3L1, HMX3, BARHL2, FEV, ARX, FOXD2, SOX9, NR3C2, POU2F2, VAX2, CEBPB, IRX5, SCRT1, BARHL1, ETV6, RFX4, NKX6-2, EBF1, IRF4, FOXG1, HSF1, POU3F2, CEBPD, BHLHE40, NR3C1, TBXT, EMX1, ATF7, FIGLA, CEBPE, LHX4, TFCP2, NKX3-1, MEIS2, ZNF410, DLX6, SPIC, EGR2, HOXD3, CDX2, HOXD11, SP1, MEIS3, TEAD3, BSX, ALX3, POU4F3, SOX3, FOXJ3, VAX1, KLF13, SP3, HOXC10, USF1, UNCX, TEAD1, DLX5, RFX3, CREB3L2, SPDEF, TBX21, OTX2, E2F7, MEF2A, HOXC11, PROP1, RHOXF1, YY2, DBP, TBX15, HMBOX1, NR2C2, ESRRG, RFX5, FOXO6, ERF, ATOH1, RORA, TGIF1, EGR1, PAX1, THRB, GBX2, PITX1, ETV4, TBX5, GCM1, HSF4, HOXA10, ERG, VSX2, ELK4, HES5, PITX3, NFAT5, IRX2, HLF, DRGX, FOXO4, FOXO3, PAX6, HEY1, NKX3-2, RXRB, HOXB3, BHLHE41, EGR3, ZKSCAN3, ATF4, IRF3, RXRG, TFEB, MLXIPL, GMEB2, SOX8, KLF14, ISX, MAFF, GSX2, ETS1, HSF2, TFAP2B, POU3F4, XBP1, SOX21, SPI1, RFX2, GLIS1, CPEB1, ELK3, HNF4A, ZNF524, HMX1, JDP2, LHX9, OTX1, PRRX1, NR2E1, SMAD3, SOX2, DUXA, GSC2, DLX1, NHLH1, HOXA2, ZSCAN16, RXRA, TBX2, BHLHE23, ZNF784, GATA4, SOX14, EOMES, POU2F3, GSX1, SPIB, ZBED1, ISL2, GLIS2, OLIG3, ID4, ASCL2, FOXO1, MESP1, ZBTB18, NEUROG2, SOX15, BCL6B, SOX18, PKNOX1, ETV1, LHX8, ONECUT1, ZNF713, CTCF, FOXP3, GCM2, ELF4, FOXJ2, CREB5, POU4F2, BHLHA15, ELF3, MGA, ZNF740, TCF7, TBX4, CDX1, CLOCK, NRL, OLIG2, POU3F1, PROX1, MSX1, IRF5, FOXL1, KLF12, BMAL1, MAFK, EVX1, EGR4, TP53

Column: 12859_2015_573_MOESM3_ESM.xls-SwissRegulon_2013-symbol
Genes (345): PAX7, HSF1, GZF1, MAFB, NKX6-2, SMAD7, E2F3, GATA6, IRF2, ZIC1, OLIG2, ZHX2, SMAD6, FOXC2, CREB1, PITX1, BMAL2, REL, MITF, ZIC3, TBX5, ZNF143, FOXN1, NKX2-8, ARNT2, TEAD1, SREBF1, BACH2, VDR, TLX2, MXI1, NKX2-2, DMAP1, RFX4, HOXA7, HIF1A, E2F2, SNAI1, POU2F3, FOXD3, CLOCK, GTF2A1, HES1, POU5F1, PAX3, TEAD4, IKZF2, EWSR1, TEAD3, IRF1, FOXI1, NR2F1, EP300, GABPB1, CREB3, ZNF148, POU2F1, ZHX1, HNF1A, FOXO4, ZIC2, TFEB, KLF4, LEF1, HMGA1, HOXA9, HOXA4, HAND1, MYC, MSX2, RFX1, RFXANK, FOXO3, AR, CEBPB, ARID5B, ESR1, FLI1, NPAS2, IRX5, EOMES, SPIB, TLX3, SPI1, ATF2, NFYB, FOXD2, SOX2, GLI2, HIC1, PAX8, SMAD3, STAT6, NR5A1, FEV, BPTF, ALX1, MAX, NHLH2, ID1, SOX17, GATA1, EBF1, HAND2, PAX4, RORA, NKX2-4, ARNT, POU3F4, MTF1, NFE2, NFIX, FOXD1, TCF7, NFATC1, PITX2, TCF7L1, MEF2C, FOXJ2, RUNX3, NHLH1, HES6, MAZ, PAX5, MYF6, LHX4, NKX2-1, ETS2, TBP, SRY, PPARG, TFAP2B, SMAD2, HEY2, GFI1, PATZ1, ZHX3, RFX2, CDX2, USF1, FOSL2, FOXC1, EGR1, E2F1, FOXF2, TBX4, DBP, RBPJ, TEAD2, POU3F2, SOX8, SIX2, TLX1, MYOD1, SMAD5, RREB1, PAX6, IKZF1, GABPA, MEF2B, FOSL1, FOXP3, EN2, HOXB6, CDX4, ELK1, CRX, PITX3, SMAD4, NR2F2, MSX1, NCOR1, E2F5, MECOM, MNT, PRDM1, ZBTB16, ZNF384, TGIF1, HMGB2, HOXB7, RUNX1, TCF4, NKX3-1, RFXAP, ATF6, BMAL1, HOXA5, ONECUT1, ELF1, SOX10, MXD4, SNAI2, SRF, POU6F1, MYF5, MEIS1, CUX2, ATF5, SOX9, JUND, CDC5L, GTF2A2, IRX4, CDX1, CTCF, HLF, LMO2, EHF, PRRX1, STAT4, HOXD4, SMAD1, JUNB, STAT2, GFI1B, DDIT3, NKX2-3, HMGA2, EGR2, YY1, NFIL3, POU3F1, MXD3, TCF3, HEYL, VSX1, SMARCC2, REST, RUNX2, FOXA2, HBP1, HOXB5, SIX5, NFYA, NKX3-2, OLIG1, NFE2L1, EGR3, MLXIPL, ETS1, POU2F2, RFX5, ZEB1, HMGB3, TP53, NFKB1, RELA, MEF2D, ELK4, PPARA, ONECUT2, NFE2L2, NR3C1, SMARCA1, TCF12, SOX5, LHX3, NR4A2, GATA2, SPZ1, VSX2, AHR, ZBTB6, FOXF1, ZBTB18, TFAP2A, E2F4, NFATC3, ADNP, BHLHE40, SSRP1, ELF4, GTF2I, UBTF, SP1, FOXQ1, ATF4, RXRG, SMAD9, HSF2, FOS, HEY1, GLI3, FOXL1, AIRE, XBP1, RXRB, HMX1, SMARCA5, MYBL2, TAL1, GATA3, GLI1, STAT5B, FOXO1, TFDP1, CEBPA, RXRA, ZBTB14, NR1H4, TCF7L2, SNAI3, POU1F1, POU3F3, PDX1, STAT3, ELF2, FOSB, MYOG, JUN, TBXT, NRF1, NKX2-5, TFAP4, PAX2, HNF4A, SREBF2, MZF1, NCOR2, KLF12, HOXA6, TFE3, PRRX2, STAT1, NANOG, MEF2A, NR6A1, NR5A2, NKX6-1, NFATC2, NR1H2, NFYC, ZNF423, TFCP2, STAT5A, TFAP2C, FOXJ1, PBX1, RFX3, BORCS8-MEF2B, IRF7, EN1, ESRRA, MYB

Column: 12859_2015_573_MOESM3_ESM.xls-Transfac_Professional_2013_1_funcgen_v_71_TFs_only-funcgen_tf_name
Genes (31): MEF2A, E2F6, ELF1, BHLHE40, POLR3A, ETS1, FOSL2, EP300, NR4A1, HNF4A, FOSL1, EBF1, POU2F2, POU5F1, RXRA, USF1, CTCF, MEF2C, SP2, FOXA1, E2F1, ZEB1, IRF4, GTF2B, ZBTB33, SP1, ATF3, E2F4, ZBTB7A, FOXA2, HNF4G

Column: 12859_2015_573_MOESM3_ESM.xls-Transfac_Professional_2013_1_funcgen_v_71_TFs_only-ensembl; 12859_2015_573_MOESM3_ESM.xls-Transfac_Professional_2013_1_funcgen_v_71_TFs_only-gene_name
Genes (59): NANOG, RXRA, BDP1, IRF4, GTF2B, FOXA2, PAX5, EGR1, SP1, EP300, TCF12, E2F6, HNF4A, SRF, SIRT6, GATA2, POU5F1, EBF1, JUND, CTCF, MEF2C, HNF4G, NR2C2, POLR3A, TFAP2C, ELF1, PBX3, FOS, NRF1, MEF2A, FOSL2, SPI1, YY1, POU2F2, E2F1, JUNB, BHLHE40, ZNF263, ETS1, MYC, FOSL1, E2F4, REST, FOXA1, BRF1, NFKB1, ATF3, USF1, GABPA, ZBTB33, MAX, JUN, NFE2, SP2, NR4A1, GATA1, TFAP2A, ZBTB7A, ZEB1

Column: 12859_2015_573_MOESM3_ESM.xls-MatBase_v_9_0_funcgen_v_71_TFs_only-funcgen_tf_name
Genes (37): HNF4A, E2F4, BHLHE40, CTCFL, HNF4G, TAF1, MEF2A, SIX5, ATF3, ETS1, FOSL2, GTF2B, BCL11A, USF1, ZEB1, MEF2C, ZNF274, SP2, CTCF, E2F1, IRF4, ELF1, POU5F1, FOSL1, RXRA, FOXA2, E2F6, ZBTB33, THAP1, EBF1, FOXA1, BATF, ZBTB7A, HEY1, SP1, POU2F2, NR4A1

Column: 12859_2015_573_MOESM3_ESM.xls-MatBase_v_9_0_funcgen_v_71_TFs_only-ensembl
Genes (63): MAX, SP2, JUND, EBF1, NR4A1, TAF1, ZBTB7A, FOXA2, FOXA1, POU2F2, GABPA, RXRA, SPI1, HNF4A, ZNF274, SRF, TFAP2C, TCF12, FOS, FOSL1, IRF4, BCL11A, NFKB1, THAP1, GTF2B, JUNB, REST, PAX5, E2F6, ETS1, MYC, EGR1, MEF2A, ZEB1, MEF2C, HEY1, NR2C2, ZNF263, ELF1, JUN, GTF3C2, CTCF, ZBTB33, GATA1, GATA2, BHLHE40, FOSL2, USF1, NANOG, NRF1, TFAP2A, E2F4, YY1, E2F1, CTCFL, HNF4G, BATF, POU5F1, NFE2, PBX3, SIX5, ATF3, SP1

Column: 12859_2015_573_MOESM2_ESM.xls-Sheet1-TF
Genes (41): ETS1, ZEB1, ZNF274, ELF1, EP300, FOXA1, SIX5, EBF1, POLR3A, SMARCC2, HNF4G, TAF1, POU5F1, RXRA, ZBTB33, E2F6, ATF3, E2F4, CTCFL, HEY1, SMARCC1, E2F1, FOXA2, BCL11A, GTF2B, IRF4, CTCF, BHLHE40, HNF4A, NR4A1, FOSL1, MEF2C, SP1, ZBTB7A, USF1, BATF, THAP1, SP2, FOSL2, POU2F2, MEF2A
